Paper: PMC10291808
Gene lists read by software from the paper's tables and supplementary files (Rummagene). Names were converted to human gene symbols, whatever the organism studied; row order is not kept.

Column: 12014_2023_9414_MOESM1_ESM.docx-0-
Caption: A customized magnetic bead-based 8-plex immunoassay of B7-H3, IL-6, PLA2G7, Tie-2, GDF-**1**  Additional file 1: Figure S1. Calibration curves of the 8-plex immunoassay. A-H, calibration curves of B7-H3, IL-6, PLA2G7, Tie-1, GDF-15, IL-6 R alpha, SDC1, and VCAM-1 in the 8-plex immunoassay generated using the 5 parameter (5PL) logistic regression model. A.U., arbitrary units. Table S1. Analytical performance of the 8-plex immunoassay. Table S2. Statistics of individual biomarkers of the 8-plex assay in healthy controls, primary, and recurrent ovarian cancer patients
Genes (5): CD276, GDF15, IL6, PLA2G7, SDC1
